Paper: PMC5838853
Gene lists read by software from the paper's tables and supplementary files (Rummagene). Names were converted to human gene symbols, whatever the organism studied; row order is not kept.

Column: 12920_2018_339_MOESM1_ESM.docx-1-Gene
Caption: results of the search for less frequent exonic variants are summarized in Additional file **1**  Table S1. Coding variants under the linkage peaks for LVH proxy measurements. Table S2. Selected damaging variants in the coding regions contained in the linkage regions. Table S3. SKAT and burden tests for genes of interest. Table S4. Results of linkage analyses before (LOD1) and after (LOD2) regression on GWAS SNPs under the linkage peaks. Table S5. Descriptive statistics of the Rotterdam study population. Table S6. Replications results in the Rotterdam Study. Figure S1. Venn diagram showing the overlap between the different ERF genotyping experiments. Figure S2. Pedigrees segregating rs138968470. (DOCX 119 kb)
Genes (25): TSKU, RNF220, OR4C3, PRSS12, OR4C15, TMCO2, AHNAK, LIMK2, OR5M10, CCSER1, COL16A1, LRBA, SNAPC3, UNC45A, OR4C16, DNAJC4, LBP, GAL3ST1, AK2, DNAH5, PLCB3, SPEF2, MAP3K11, EPHA7, MAST2
